Paper: PMC5792444
Gene lists read by software from the paper's tables and supplementary files (Rummagene). Names were converted to human gene symbols, whatever the organism studied; row order is not kept.

Column: 41598_2018_20373_MOESM9_ESM.xls-Sheet1-Unnamed_1
Caption: qPCR kit (Kapa Biosystems, USA). Specific primers of the genes shown in Supplementary Table **S9**  Table S9
Genes (9): TLR5, VIPR1, CHADL, CYP2W1, HSD17B2, EDA2R, HAL, TPPP3, BMP2

Column: 41598_2018_20373_MOESM6_ESM.xls-Sheet1-Unnamed_1
Caption: the cutoff, a total of 563 DEGs were identified (Fig. 3 and Supplementary Table **S6**)  Table S6
Genes (443): SOBP, RITA1, SAG, LGR5, FAM110C, TOGARAM2, FRMD1, KCNG1, ARK2C, RNASEL, MAGI1, STARD7, PAOX, CDC42EP3, CEP95, SPR, NFKB2, CLDN34, SLC7A11, NHERF4, TFEC, ARSD, SAMD9L, CREB5, VIPR1, GADD45B, DNAJB1, CCDC146, BDKRB2, SPRY1, PKP2, LRRC34, ARHGAP22, TENT5B, EEIG2, B4GALNT4, SLC22A16, SPAG6, BMP5, IL19, SMARCA5, SNCA, ADD2, MSH4, KAT6B, EGR1, HSPB1, ACAN, SLC9A7, P2RX2, EPPK1, BCO2, IL1R2, CARD10, EMP1, ADORA1, TRIM8, SERPINB2, ATP6V0D2, RUNX2, SLIT1, CCN5, TUBAL3, LRRC26, SERPINA3, IL12B, HTR2B, EGF, RASGRF2, GABRR3, KCNJ12, IFFO2, EDN2, URB2, ITPKA, RIPOR3, ADRA2A, MDFI, NALCN, PLEKHH2, SLC4A1, ETV4, TMEM74, PLP1, MAMLD1, PSD2, ANKRD24, RSPO1, FBN2, TNFRSF6B, CHADL, SLC11A2, JMJD6, FBLN1, GBP7, HAL, TRIL, NPY5R, GLDN, INSC, FIGN, SLC5A8, SFN, FBXL15, SLC39A8, GPR139, EREG, SPTB, EMILIN3, PTGER2, KRT14, HSPH1, SYT9, DOK4, CDKN1A, PDLIM4, RDH10, LRRC75A, TNS4, ARHGEF26, BSPRY, KIAA0408, CCN1, BMF, SLC7A2, ADAMTS3, ZFYVE28, FAT3, NPTX1, PKP1, CRACDL, C1QTNF2, F5, MCOLN2, ANGPTL4, RFX2, FOS, PGGHG, GPR87, KLHDC8B, PRKAA2, HSPA5, TPPP3, MIDN, CDH19, ERBB3, MSANTD2, NRDE2, FSTL5, CREM, TMEM243, EPDR1, CLMN, B4GALT6, RBFOX1, VDR, BDH1, CCNJL, SCRG1, MKX, WDR31, BAG3, PTPDC1, TRIM45, HSD17B2, TUSC1, GALNT11, MUC4, HS3ST4, ADCY7, CNMD, HGFAC, SLC1A6, GPRC5A, OCA2, COL17A1, SHISAL2A, ALKBH8, GRIA1, ZNF502, TNFAIP2, OR5AS1, NOG, DMTN, ITGB6, SPTBN5, TRNP1, FGF7, MATK, STK17A, IFIT5, GFRA4, BEST4, PLXNB1, FMNL2, GLI1, SYTL5, DCLK2, EDN1, ADRA1B, HSPA4L, RANBP3L, MYO1H, DNAAF4, GAS2L2, ZSWIM6, HELZ2, SLC30A10, UBE2T, CASP8, ADAMTS13, TRPM2, SLC26A9, ZSWIM5, RGS1, NECAB1, ADRB1, SIX2, XKR4, ADCY8, HSPA8, FAT4, H1-0, NAB2, S100A9, GRIA2, LRRC3B, CCKBR, FILIP1, BMP2, VIT, TAF4B, GK, TLR5, GLIPR2, TNFRSF10B, ZMAT4, HBEGF, KCNC1, CDH7, PRPSAP2, FDPS, PKIA, HDC, SHCBP1, ADAMTS20, NFATC1, FREM1, GRIK1, IGSF5, NFATC2, DRC1, HIC2, TAP2, DEPDC7, CNTF, ALS2, GREB1L, UCK2, NHEJ1, GLDC, RASD1, TRIB1, EGR4, JPH2, PABPC1L, CNDP1, BATF3, KCNG2, ELF3, SOCS3, EXD2, UPP2, SMPDL3A, FGF16, ANKRD22, PACSIN1, CNTN2, SACK1G, PPARGC1A, SP6, CXCR4, LRIG1, NPAS2, SH3PXD2B, SLC46A1, TMEM121B, EGFL6, NEDD4, CYP2W1, PIEZO2, PIK3R1, SUSD4, CCDC141, SRMS, GRB7, DNAI3, RHPN1, ATP1B1, AVPR2, FAH, IL36RN, GAD2, PDE6B, CAPN14, STAT4, SMIM5, NXPH2, ZC2HC1C, LMNA, GRK7, TPPP, ABCA8, PDZD7, CALCR, KLF8, PDE12, TEX11, CPAMD8, RNF213, THOC3, LAD1, STK32A, MTMR7, TRIM36, MUSK, ATP12A, PPRC1, SFT2D3, PKIG, TXNRD2, FHOD1, NCAM2, FLVCR2, GSAP, NINJ2, PRLR, PLPP3, CHAC2, SDC1, ADAMTS8, CASP10, ARC, ABHD16A, EZR, JARID2, TBX18, BOC, CARF, KCNQ5, REN, DACT1, PHF11, LRRN1, LPIN1, KCNE4, MAF, LRTM2, GSC, PLEKHD1, NHLRC1, RBM20, STEAP3, LRRC32, WNT2B, SPRY2, NSUN3, SPINK4, HK2, GAS2, LRIG3, BHLHE41, PDK4, RNF144B, KRT23, DNAJA1, ASAP1, DDIT4, STX19, IRS1, SPOCK1, MAB21L1, CA13, OGDHL, CDCA2, ZNF385C, KCNV1, MAPK8, ZNF395, FZD7, RSPH3, SAMD11, SLIT2, SEMA6D, PRUNE2, LMNB2, MOXD1, GJB3, CRTAC1, HENMT1, TMEM108, HEPACAM, SSTR2, RAPSN, AQP9, IFI6, PSD, CNTFR, POU4F1, CAPN3, MEX3D, RHBDL3, KRT8, SERPINB5, TMEM198, UROC1, EDAR, EDA2R, LEPR, GTPBP8, TES, DIPK1C, TSKU, MMP23B, ANGPT1, KRT6A, FBXO32, DOK7, HSPB8, GEM, IMPG2, TMEM51, ISM1, CPS1, CFAP57, SLC8A3, IKZF1, FLNB, SPRY4, ANK1, ZAR1L, MOG, MX1
